Paper: PMC6892938
Source: Rummagene, which extracts columns of genes from supplementary tables. Genes are given as human symbols even where the study used another organism, and not in the table's order.

Column: 41467_2019_13380_MOESM4_ESM.xlsx-Supplementary_Data_File_3-Unnamed_3
Caption: microdeletion, or (b) it overlapped a coding exon of a high-confidence ASD-susceptibility gene (e.g., SHANK**3**)  Supplementary Dataset 3
Genes (736): ABAT, ACACA, ACHE, ACSL4, ADA, ADCY3, ADK, ADNP, ADORA2A, ADRB2, ADSL, AFF2, AFF4, AGAP1, AGAP2, AGBL4, AGMO, AGTR2, AHI1, AIFM3, AKAP9, ALDH5A1, ALDH7A1, ALG6, ALOX5AP, AMT, ANK2, ANK3, ANKRD11, ANKS1B, ANOS1, ANXA1, AP1S2, AP4B1, AP4E1, AP4M1, AP4S1, APBA2, APC, APH1A, AR, ARFGEF2, ARHGAP15, ARHGAP24, ARHGEF38, ARHGEF6, ARHGEF9, ARID1A, ARID1B, ARL6, ARNT2, ARX, ASH1L, ASMT, ASPM, ASS1, ASTN2, ASXL3, ATP10A, ATP2B2, ATP2B4, ATP6AP2, ATRX, AUTS2, AVPR1A, AXL, BAIAP2, BBIP1, BBS1, BBS10, BBS12, BBS2, BBS4, BBS5, BBS7, BBS9, BCKDK, BCL11A, BCL2, BCOR, BDNF, BICDL1, BIRC6, BLTP2, BRAF, BRAT1, BRWD1, BRWD3, BTAF1, BTD, C12orf57, C4B, CA6, CA8, CACNA1C, CACNA1D, CACNA1F, CACNA1G, CACNA1H, CACNA2D2, CACNA2D3, CACNA2D4, CACNB2, CACNG2, CADM1, CADPS2, CALCR, CAMTA1, CAPN12, CASK, CBL, CC2D1A, CCDC22, CCDC91, CCSER1, CD163L1, CD44, CDC42BPB, CDH10, CDH13, CDH15, CDH22, CDH8, CDH9, CDKL5, CEP290, CEP41, CERS4, CHAMP1, CHD1L, CHD2, CHD7, CHD8, CHRNA7, CHST5, CIC, CIMAP1D, CLASP1, CLIC2, CLTCL1, CNOT3, CNTN4, CNTN6, CNTNAP2, CNTNAP4, CNTNAP5, COBL, COMT, COP1, CRBN, CREBBP, CSDE1, CSMD1, CSNK1D, CSTF2T, CTCF, CTNNA3, CTNNB1, CTTNBP2, CUL3, CUL4B, CXCR3, CYFIP1, CYLC2, CYP11B1, CYP27A1, D2HGDH, DAB1, DAPK1, DCTN5, DCUN1D1, DCX, DDHD2, DDX11, DDX3X, DDX53, DEAF1, DHCR7, DIAPH3, DIP2A, DIP2C, DIPK2A, DISC1, DLG2, DLG3, DLGAP2, DLX1, DLX2, DLX6, DMD, DMPK, DNAH10, DNM3, DNMT3A, DOCK4, DPP10, DPP3, DPP6, DPYD, DRD3, DSCAM, DST, DYNC1H1, DYRK1A, EDA2R, EFTUD2, EGR2, EHMT1, EIF2S3, EIF4E, ELAVL2, EML1, EN2, EP300, EP400, EPB41L1, EPC2, EPHA6, ERBB4, ERBIN, ERCC6, ERCC8, ERLIN2, ESR1, ESR2, ESRRB, ETFB, EXT1, EYS, EZH2, F13A1, F2RL2, FABP7, FAM47A, FBXO33, FBXO40, FCRL6, FEZF2, FGD1, FGF8, FGFBP3, FGFR2, FHIT, FLG, FLNA, FLT1, FMR1, FOLR1, FOXG1, FOXP1, FOXP2, FRK, FRMPD4, FTSJ1, GABRA4, GABRB1, GABRB3, GABRG1, GALNT13, GALNT18, GAMT, GATAD2B, GATM, GDI1, GGNBP2, GIGYF1, GJB6, GLI3, GLO1, GLRA2, GNA14, GNB1L, GNS, GOLM2, GPC3, GPC6, GPR139, GPX1, GRIA3, GRID2, GRIK2, GRIK5, GRIN1, GRIN2A, GRIN2B, GRIP1, GRM8, GRPR, GSDMC, GSTM1, GTF2I, GUCY2D, H1-4, HCFC1, HDAC4, HDAC8, HECTD4, HEPACAM, HGSNAT, HIVEP3, HLA-A, HMGN1, HNRNPH2, HNRNPU, HOXA1, HOXB1, HPRT1, HRAS, HS3ST6, HSD11B1, HSD17B10, HTR1B, HTR2A, HTR2B, HTR3A, HTR3C, HTR7, HUWE1, HYDIN, ICA1, IDH2, IGBP1, IGF2, IL1R2, IL1RAPL1, IL1RAPL2, ILF2, IMMP2L, INPP1, INTS6, IQGAP2, IQSEC2, IRF2BPL, ITGA4, ITGB3, ITGB7, ITSN1, JADE2, JMJD1C, JUP, KANK1, KANSL1, KAT2B, KATNAL2, KCNJ10, KCNJ11, KCNMA1, KCNQ2, KCTD13, KDM3A, KDM5B, KDM5C, KDM6A, KDM6B, KHDRBS2, KIAA1586, KIF1A, KIRREL3, KLF8, KLHL3, KMT2A, KMT2C, KMT2D, KMT2E, KMT5B, KRAS, KRT34, KYNU, L1CAM, L2HGDH, LAMA2, LAMB1, LAMC3, LAMP2, LEO1, LINGO2, LMX1B, LPP, LRBA, LRFN5, LRP2, LRRC1, LZTFL1, LZTS2, MACROD2, MAGEL2, MAN1B1, MAOA, MAP2K1, MAP2K2, MAPK3, MAPT, MARK1, MBD1, MBD3, MBD4, MBD5, MCC, MCPH1, MDGA2, MECP2, MED12, MED13, MED13L, MED23, MEF2C, MET, METAP2, MFRP, MIB1, MID1, MKKS, MKS1, MOV10, MRTFB, MSR1, MSRA, MTHFR, MTMR12, MYH10, MYO16, MYO1A, MYO5A, MYO9B, MYOC, MYT1, MYT1L, NAA10, NAA15, NAALADL2, NAGLU, NAXD, NBEA, NCKAP1, NCKAP5, NCKAP5L, NCOA2, NDP, NDUFA5, NEDD9, NEGR1, NEXMIF, NF1, NFIA, NFIX, NHS, NINL, NIPBL, NLGN1, NLGN3, NLGN4X, NLGN4Y, NOS1AP, NOS2, NPAS2, NPHP1, NR1I3, NR3C2, NRAS, NRCAM, NRG3, NRP2, NRXN1, NRXN2, NRXN3, NSD1, NSD2, NSDHL, NSMCE3, NSUN2, NTNG1, NTNG2, NTRK1, NTRK3, NUDT17, NXPH1, OCRL, OFD1, OPHN1, OPRM1, OR1C1, OR2T10, OR52M1, OTC, OXTR, P2RX5, PACS1, PAFAH1B1, PAH, PAK3, PATJ, PAX5, PCDH10, PCDH11X, PCDH15, PCDH19, PCDH9, PCNT, PCOLCE, PDE10A, PDE11A, PDHA1, PDZD4, PECR, PER2, PGAP3, PHF2, PHF21A, PHF3, PHF6, PHF8, PIK3CG, PINX1, PIP5K1B, PITX1, PLA1A, PLA2G4F, PLCB1, PLCD1, PLN, PLP1, PNKP, POGZ, POMGNT1, POMT1, PON1, PON3, PPM1D, PPP1R1B, PPP1R3F, PQBP1, PRKCB, PRKN, PRPS1, PRSS12, PSD3, PSMD10, PTCH1, PTCHD1, PTEN, PTGS2, PTK7, PTPN11, PTPRD, PTPRM, PURA, QRICH1, RAB2A, RAB39B, RAD21, RAF1, RAI1, RALGAPB, RANBP17, RAPGEF4, RB1CC1, RBFOX1, RBMS3, REEP3, RELN, RGS7, RHOXF1, RIMS1, RIMS3, RNASET2, RNF135, ROBO1, RORA, RPE65, RPGRIP1L, RPL10, RPL15, RPS6KA2, RPS6KA3, SATB2, SCARA3, SCN1A, SCN2A, SCN8A, SDC2, SDCCAG8, SDK1, SEMA5A, SETBP1, SETD1A, SETD2, SETD5, SEZ6L2, SGSH, SGSM3, SH3KBP1, SHANK1, SHANK2, SHANK3, SHOC2, SHROOM4, SLC16A2, SLC16A3, SLC1A1, SLC25A1, SLC25A12, SLC2A1, SLC30A5, SLC35A2, SLC38A10, SLC4A10, SLC6A1, SLC6A3, SLC6A4, SLC6A8, SLC9A6, SLC9A9, SLCO1B1, SLCO1B3, SMAD4, SMARCA2, SMARCA4, SMARCB1, SMARCC2, SMARCE1, SMC1A, SMC3, SMG6, SMS, SND1, SNRPN, SNTG2, SOBP, SOS1, SOX5, SPARCL1, SPAST, SPEN, SPRED1, SRCAP, SRPX2, SRSF11, ST3GAL3, ST7, STK3, STK39, STXBP1, STXBP5, SUCLG2, SYN1, SYNE1, SYNGAP1, SYP, SYT17, TAF13, TAF1L, TAF6, TBC1D5, TBL1X, TBL1XR1, TBR1, TBX1, TCF4, TCF7L2, TDO2, TECR, TERB2, TGM1, TGM3, THSD7A, TLK2, TMEM231, TMLHE, TNIP2, TNRC6B, TPH2, TRAPPC9, TRIM32, TRIO, TRIP12, TRPC6, TRPM1, TRPM3, TSC1, TSC2, TSN, TSPAN17, TSPAN7, TSPOAP1, TTC8, TTLL3, TTN, TUBA1A, TUSC3, UBA2, UBE2A, UBE2H, UBE3A, UBE3B, UBE3C, UBL7, UBN2, UBR7, UNC79, UPF3B, USP45, UTP6, VASH1, VIL1, VLDLR, VPS13B, WAC, WDFY3, WDPCP, WDR45, WNK3, WNT2, WWOX, XIRP1, YTHDC1, YWHAE, ZBBX, ZBTB20, ZC3H14, ZC3H4, ZDHHC15, ZDHHC9, ZEB2, ZMYND11, ZNF407, ZNF507, ZNF526, ZNF559, ZNF674, ZNF711, ZNF774, ZNF804A, ZNF81, ZNHIT6, ZSWIM5, ZWILCH

Column: 41467_2019_13380_MOESM3_ESM.xlsx-Supplementary_Data_File_2-Unnamed_12
Caption: Supplementary Dataset 2
Genes (277): AARS1, AASS, ABR, ACOX3, ACSBG2, ACTN2, ACTRT1, ADCY9, AGMO, AGPS, AIFM3, ALKAL1, ALLC, ANKRD33, ANKRD44, ANO10, ARSA, ASH1L, ATP8A2, BDH1, BMS1, BTRC, C8orf33, CA5A, CACNA1I, CADPS2, CAMK2B, CAPN8, CASP10, CBR3, CD200R1L, CDC16, CDH17, CDH18, CDH4, CEP112, CEP85L, CFAP144, CFAP97D1, CHKA, CNTN4, CNTNAP2, COL14A1, COP1, CSTPP1, CTNNA3, CYFIP1, CYP2B6, DAP, DCAF12L2, DCDC1, DDX10, DEFB1, DIPK1C, DIS3L2, DKKL1, DMD, DNAH2, DOCK1, DOCK4, DPP6, DSC1, DYNC2H1, EEF1AKMT2, EFHC2, EIPR1, ENAH, ENTREP2, EPAS1, EPB41L4A, ERH, EYS, FADS6, FAM20A, FAM43A, FAM9B, FGD6, FGF13, FGGY, FLRT3, FOLR3, FRAS1, FRMD4A, FRMD8, FSCB, FSIP2, G6PC1, GALNT13, GALNT7, GJB6, GLI2, GMDS, GML, GNG7, GPAT3, GPR37L1, GRAMD1B, GRM7, GULP1, HECW2, HHIPL2, IDI2, IFNA1, IFNLR1, IGF1R, IGF2R, IGFL1, IL1RAPL1, INTS6L, IQCK, ISOC1, ITGA6, ITGA8, ITGB2, KAZN, KCNT2, KIAA1217, KIF2B, KMO, KPNA7, KRT24, LARGE1, LARP4B, LATS1, LCA5, LCE6A, LGMN, LILRA2, LPP, LRP1B, LRRC69, LSM14A, LUZP2, MACF1, MAGEA11, MANEA, MAP3K7CL, MATN2, MCPH1, METTL15, MFHAS1, MKRN1, MLIP, MME, MNAT1, MOK, MOV10L1, MPDZ, MRPL1, MRTFB, MSH2, MYH9, MYOZ2, NBAS, NCMAP, NDST1, NDUFS5, NEIL3, NINL, NPBWR1, NRXN1, OCA2, OPN1LW, OR14I1, OTC, P2RY2, PAPSS1, PARD3, PARVB, PCBP1, PCDH9, PCSK5, PDE1C, PDE4D, PDE4DIP, PDGFD, PDGFRA, PDIA4, PDX1, PFKFB3, PHKB, PI4KA, PJA1, PLB1, PPEF2, PPIA, PPIL2, PRB4, PRIM2, PRKCH, PRKX, PRMT8, PRR18, PRSS48, PRTG, PTPRD, PTPRG, PTPRN2, PTPRO, QTMAN, RAB3IP, RB1CC1, RBFOX1, RERE, RERGL, RET, RFESD, RGS18, RHBDL2, RNGTT, RPTOR, RTL4, SAV1, SEC22A, SEM1, SEMA3E, SF3B3, SHANK3, SHROOM3, SLC25A24, SLC25A43, SLC2A13, SLC44A2, SLC5A4, SLC6A16, SMARCAL1, SNRK, SNTG2, SNX16, SOAT1, SPAG16, SPANXB1, SPOCK3, SPP2, SPSB4, SRRM1, STARD13, STPG2, STS, TAFA5, TDRP, TECRL, TERB2, TEX35, THEMIS, TM4SF5, TMEM132D, TMEM184C, TMEM47, TMPRSS11E, TNIP3, TNRC6B, TRANK1, TRPM8, TRUB2, TTYH2, TULP3, UBLCP1, UEVLD, USP3, UTRN, VPS13B, VPS35L, VWDE, WDR25, XPO6, YWHAE, ZBTB8A, ZCWPW2, ZFP37, ZMYND8, ZNF121, ZNF214, ZNF534, ZNF595, ZNF823, ZNF92
